Paper: PMC6005734
Source: Rummagene, which extracts columns of genes from supplementary tables. Genes are given as human symbols even where the study used another organism, and not in the table's order.

Column: v1.xml-Table_2-Gene
Genes (16): APOC1 BCR GRIK2 HAS3 ITGAL KLK2 KLRF2 PILRA POU4F2 SEC31A SLC22A2 STOX2 THNSL2 TIMCC TMIE TRDMT1

Column: v1.xml-Table_3-Gene
Genes (14): AVPR1B CPA1 CWF19L2 ELOA FPR1 IGFALS ITPR3 LRRC8E MEP1B NTN4 PCLO SEC31A TMEM260 UBR7

Column: v1.xml-Table_6-Gene
Genes (5): CHMP2B LRRK2 PINK1 PRKN PRNP

Column: v1.xml-Table_8-Unnamed_0
Genes (5): APOE CHMP2B FUS GRN PSEN1

Column: v1.xml-Table_8-Gene
Genes (30): ABCA7 APP BIN1 C9orf72 CASS4 CD2AP CD33 CELF1 CLU CR1 EPHA1 FERMT2 INPP5D LRRK2 MS4A6A NME8 PARK7 PICALM PINK1 PRKN PRNP PSEN2 PTK2B RIN3 SLC24A4 SNCA SORL1 TREM2 VCP ZCWPW1
